Paper: PMC10199006
Gene lists read by software from the paper's tables and supplementary files (Rummagene). Names were converted to human gene symbols, whatever the organism studied; row order is not kept.

Column: 41598_2023_Article_35214.nxml--Gene_symbol
Caption: determined as DEG genes from SR patients and SS patients, as displayed in Table **2**  Differentially expressed genesENSG00000136244ENSG00000169429ENSG00000232810ENSG00000158050ENSG00000148926ENSG00000163739ENSG00000120738UncharacterizedENSG00000125538ENSG00000125740ENSG00000124107ENSG00000141682ENSG00000144802ENSG00000163734ENSG00000073756ENSG00000115009ENSG00000118503ENSG00000087074ENSG00000271614ENSG00000116824ENSG00000233834ENSG00000131669ENSG00000160888ENSG00000164047ENSG00000142867ENSG00000188817ENSG00000255150ENSG00000139289ENSG00000211445ENSG00000162772ENSG00000173451ENSG00000185339ENSG00000145247ENSG00000146232ENSG00000112096ENSG00000117115ENSG00000100906ENSG00000090339ENSG00000184292ENSG00000134470ENSG00000100422ENSG00000156011ENSG00000103534ENSG00000128016ENSG00000111796ENSG00000121594ENSG00000164691ENSG00000146278ENSG00000121989ENSG00000010626ENSG00000162645ENSG00000160188ENSG00000070882ENSG00000142512ENSG00000106178ENSG00000111276ENSG00000060982ENSG00000076641ENSG00000205269ENSG00000122435ENSG00000197961ENSG00000152804ENSG00000155158
Genes (60): ACVR2A ADM ATF3 BCAT1 BCL10 CAMP CCL20 CCL24 CD2 CD80 CDKN1B CERK CXCL1 CXCL3 CXCL8 DUSP2 EGR1 EID3 FOSB GBP2 GPX3 HHEX ICAM1 IER2 IL15RA IL1B IL6 KLRB1 LRRC23 NFKBIA NFKBIE NFKBIZ NINJ1 OCIAD2 OSBPL3 PADI2 PAG1 PHLDA1 PMAIP1 PNRC1 PPP1R15A PSD3 PTGS2 RSPH1 SIGLEC10 SLPI SNTN SOD2 TACSTD2 TAGAP TCN2 THAP2 TMC5 TMEM170B TNF TNFAIP3 TRMT13 TTC39B ZFP36 ZNF121

Column: 41598_2023_Article_35214.nxml--Gene_ID
Genes (59): ACVR2A ADM ATF3 BCAT1 BCL10 CAMP CCL20 CCL24 CD2 CD80 CDKN1B CERK CXCL1 CXCL3 CXCL8 DUSP2 EGR1 EID3 FOSB GBP2 GPX3 HHEX ICAM1 IER2 IL15RA IL1B IL6 KLRB1 LRRC23 NFKBIA NFKBIE NFKBIZ NINJ1 OCIAD2 OSBPL3 PADI2 PAG1 PHLDA1 PMAIP1 PNRC1 PPP1R15A PSD3 PTGS2 RSPH1 SIGLEC10 SLPI SNTN TACSTD2 TAGAP TCN2 THAP2 TMC5 TMEM170B TNF TNFAIP3 TRMT13 TTC39B ZFP36 ZNF121
